Source: Rummagene, which extracts columns of genes from supplementary tables. Genes are given as human symbols even where the study used another organism, and not in the table's order.

Genes (43): ABCA1, ABCA12, ABCB1, ABCC1, ABCC11, ABCC2, ABCC5, ABHD10, ABHD5, ABO, ACBD5, ACLY, ACOT4, ACOT7, ACOX3, ACP5, ACSL3, ACSM1, ACTL6B, ACTN4, ACVR2B, ADAM33, ADIPOR1, ADPGK, ADRA1A, AFG3L2, AGL, AGPAT2, AIFM1, AKAP11, ALDH5A1, ANKRD49, ANO6, AP3S1, APMAP, APOL2, ARHGAP8, BIN3, CCR10, CD38, DDIT4, HOXA2, OR2A4
Column: 41540_2019_90_MOESM4_ESM.xlsx-CRC_GeneSets-Unnamed_5
Caption: of the data, the clusters of co-expression (subsequently referred to as modules, Supplemental Table **2**)  Supplemental Table 2

Genes (48): ABCA6, ABCC10, ABCC4, ABCD2, ABHD12B, ABHD14A, ABI1, ACAD10, ACOT12, ACOT4, ACSM1, ACTR10, ACTR3, ACY1, ACY3, ADA, ADAM9, ADAP1, ADD1, ADGRL1, ADORA2B, ADRA1A, ADSS2, AEN, AFMID, AGTPBP1, AGTRAP, AKAP11, AKTIP, ALG13, ALG5, ANKRD12, ANKRD39, ANO6, APC, APOL3, ARFGEF1, ASCC2, ATRN, CCAR2, CD27, CD79A, DNAJB1, H2AC8, HOXA3, MAPDA, OR2A7, RPS4Y1
Column: 41540_2019_90_MOESM4_ESM.xlsx-CRC_GeneSets-Unnamed_6
Caption: of the data, the clusters of co-expression (subsequently referred to as modules, Supplemental Table **2**)  Supplemental Table 2

Genes (46): ABCA8, ABCB4, ABCC6, ABCG4, ABHD17A, ABLIM1, ABRAXAS2, ACAP1, ACAP2, ACRBP, ACTR10, ACTR6, ACYP1, ADA2, ADARB2, ADCK2, ADCY9, ADGRA3, ADGRL1, ADORA2B, ADPRM, AFAP1, AFMID, AHCTF1, AHCYL1, AKAP13, ALAD, ALAS1, ALG5, AMMECR1, AMZ2, ANKH, ANKRD12, ANKS1A, APOL4, ARFGEF1, ARHGAP39, ATF4, ATOX1, ATP5F1A, BTBD3, CCDC25, CD160, CD38, DUSP1, HOXA4
Column: 41540_2019_90_MOESM4_ESM.xlsx-CRC_GeneSets-Unnamed_7
Caption: of the data, the clusters of co-expression (subsequently referred to as modules, Supplemental Table **2**)  Supplemental Table 2

Genes (46): ABCA9, ABCC2, ABCG8, ACAD8, ACADSB, ACBD5, ACCS, ACE, ACO1, ACSBG1, ACYP1, ADAM8, ADAT3, ADCY5, ADH5, ADISSP, ADPRM, ADPRS, ADRA2A, AFF1, AGAP3, AHSA1, AIDA, AK2, ALAS1, ALDH1B1, AMZ2, ANKH, ANP32A, AP3M2, APEX2, APOL6, ARHGAP39, ARHGAP42, ATP5F1A, ATP5MC2, ATP6V1E1, ATP9B, ATRAID, BNIP1, CD163L1, CD79A, CDCA2, DUSP2, H2AC14, HOXA5
Column: 41540_2019_90_MOESM4_ESM.xlsx-CRC_GeneSets-Unnamed_8
Caption: of the data, the clusters of co-expression (subsequently referred to as modules, Supplemental Table **2**)  Supplemental Table 2

Genes (43): ABCC4, ABCC9, ABHD1, ABHD6, ACAD9, ACHE, ACO1, ACOT11, ACP1, ACSL4, ADAM28, ADAMTS19, ADGB, ADGRE5, ADRA2A, AGA, AGFG2, AGL, AHSA1, AJUBA, AKAP10, AKR1A1, ALDH9A1, ALG2, ANAPC11, ANKRD10, APEH, ARHGAP42, ARHGEF7, ARMC1, ARPIN, ATP9B, ATXN10, B4GALT6, BAG6, BNIP1, BOD1, CD160, EGR1, FBXW10B, H2AC16, HOXA7, SHLD1
Column: 41540_2019_90_MOESM4_ESM.xlsx-CRC_GeneSets-Unnamed_9
Caption: of the data, the clusters of co-expression (subsequently referred to as modules, Supplemental Table **2**)  Supplemental Table 2

Genes (48): ABCC6, ABHD14B, ABI3BP, ACAT1, ACE2, ACOT11, ACP3, ACP4, ACTL7B, ACTR2, ACVR2A, ADAMTSL4, ADAT2, ADGRG2, AGK, AGMAT, AIMP1, AJUBA, AK7, AKAP10, AKR7A2, ALDH3A1, ANAPC11, ANAPC2, ANGEL2, ANKRD13B, AP3M2, AP4E1, APEH, APOO, ARIH2, ARMC1, ASPH, ATP7B, B4GALT6, BAIAP2L2, BATF2, BOD1, BRD8, BRPF3, C18orf21, CD163L1, CDC25B, CHMP7, EGR3, HOXA9, TLE5, USP9Y
Column: 41540_2019_90_MOESM4_ESM.xlsx-CRC_GeneSets-Unnamed_10
Caption: of the data, the clusters of co-expression (subsequently referred to as modules, Supplemental Table **2**)  Supplemental Table 2

Genes (47): ABI2, ABL2, ACD, ACOT8, ACP3, ACSM2A, ACSS2, ACTR3, ACTRT3, ADAM33, ADAP2, ADH1A, ADI1, AGAP4, AGRN, AIMP2, AK7, AKR7A3, AKT1, ALDH3A1, ALDH3A2, ANAPC4, ANKRD13B, ANKRD40, ANKS6, ANP32E, APOH, APOOL, ARGLU1, ARIH2, ARK2N, ASPH, ASPHD1, ATG3, ATP11A, BBS2, BRD8, BST2, BTF3, BYSL, C18orf21, CDS2, CLN8, COL4A4, ELF3, HOXA10, UTY
Column: 41540_2019_90_MOESM4_ESM.xlsx-CRC_GeneSets-Unnamed_11
Caption: of the data, the clusters of co-expression (subsequently referred to as modules, Supplemental Table **2**)  Supplemental Table 2

Genes (48): ABLIM3, ABTB2, ACOT13, ACSF3, ACSM3, ACTL8, ACTR6, ACYP2, ADAD2, ADCY7, ADH7, ADIPOR2, AGAP5, AGTRAP, AHDC1, AKT1, ALDH3A2, ALG6, ALKBH1, ALKBH4, ALKBH5, ANAPC10, ANKIB1, ANKRD40, ANP32B, AP2B1, APH1A, AQR, ARAF, ARHGEF7, ARHGEF9, ARK2N, ASPHD1, ATAD2, ATG3, ATG7, BCL2L13, BIVM, BTF3, BTN3A1, C18orf32, C5orf24, C6orf47, CNOT7, CPNE5, FOS, H2BC5, ZFY
Column: 41540_2019_90_MOESM4_ESM.xlsx-CRC_GeneSets-Unnamed_12
Caption: of the data, the clusters of co-expression (subsequently referred to as modules, Supplemental Table **2**)  Supplemental Table 2

Genes (49): ABHD6, ACACB, ACAN, ACOX1, ACSS2, ACTB, ADAM2, ADAM22, ADCY6, ADGRE2, ADK, AFAP1, AGAP6, AGBL1, AHCYL1, AIP, ALG14, ALKBH1, ALKBH5, ALS2, ANKFY1, ANKIB1, ANKMY2, ANKRD17, AP2B1, APPBP2, APTX, ARHGAP11A, ARHGEF9, ARID4B, ARMCX3, ATAD2, ATG7, ATP6V1C1, ATP7B, ATR, BCR, BORA, BTN3A2, C18orf32, C5orf24, C5orf63, C6orf89, CCDC68, CENPB, COL4A4, DCTN6, FOSB, HOXA11
Column: 41540_2019_90_MOESM4_ESM.xlsx-CRC_GeneSets-Unnamed_13
Caption: of the data, the clusters of co-expression (subsequently referred to as modules, Supplemental Table **2**)  Supplemental Table 2

Genes (48): ACADL, ACE2, ACKR1, ACOX2, ACTL9, ACYP2, ADAM20, ADAM30, ADAMTS19, ADAMTS7, ADGRE3, ADGRF1, ADO, AFF1, AGXT2, AK2, AKAP8, ALS2, ANGEL1, ANKFY1, ANKMY2, ANO8, AP1AR, AP1S1, APPBP2, ARHGEF39, ARIH1, ARMCX3, ARMCX5, ARNT, ATP11A, ATP6V1C1, ATP6V1H, ATPAF2, ATR, ATRIP, BID, BRCA2, BTN3A3, C5orf63, CANX, CCDC68, CEP70, CPA3, CRLS1, DMTN, GDF15, ILRUN
Column: 41540_2019_90_MOESM4_ESM.xlsx-CRC_GeneSets-Unnamed_14
Caption: of the data, the clusters of co-expression (subsequently referred to as modules, Supplemental Table **2**)  Supplemental Table 2

Genes (47): ACADS, ACKR3, ACMSD, ACOT8, ACSF2, ACTN4, ADAMTS10, ADAMTS7, ADAMTS8, ADAT1, ADCY6, ADGRG3, ADGRG7, AEBP2, AGO1, AKAP8L, AKR1A1, ALYREF, AP1G2, AP1S1, AP4M1, APIP, ARHGEF10L, ARL16, ARMCX5, ARPC2, ARPC5, ARPC5L, ASPSCR1, ATP6V1H, ATRIP, AUP1, B9D1, BAP1, BIK, BIVM, C2orf68, CANX, CCDC112, CCDC167, CEP70, CEP76, CPNE5, CRNKL1, DOCK5, HBEGF, HOXA13
Column: 41540_2019_90_MOESM4_ESM.xlsx-CRC_GeneSets-Unnamed_15
Caption: of the data, the clusters of co-expression (subsequently referred to as modules, Supplemental Table **2**)  Supplemental Table 2

Genes (49): ACMSD, ACOT13, ACOXL, ACSL1, ACSL5, ACY3, ADAMTS15, ADAMTS17, ADAMTS8, ADAT2, ADGRF1, ADIRF, AGO3, AIFM2, AKR1C2, AKR7A2, AKT1S1, AMFR, AP4M1, AP4S1, ARAP2, ARF5, ARHGEF16, ARMCX6, ARPC5L, ARPP19, ARRDC1, ARV1, ATL1, ATP5MC1, AUP1, AZIN1, BAP1, BBS1, BORA, BRD1, BRK1, C8orf34, CASP8, CCNG1, CDC5L, CEP192, CEP76, CSNK2A1, DERL3, ELP3, H2BC9, HES1, IGF2BP2
Column: 41540_2019_90_MOESM4_ESM.xlsx-CRC_GeneSets-Unnamed_16
Caption: of the data, the clusters of co-expression (subsequently referred to as modules, Supplemental Table **2**)  Supplemental Table 2

Genes (51): ACOX1, ACOXL, ACR, ACSL6, ACSS3, ADAMTS17, ADAMTSL1, ADAMTSL3, ADGRG7, ADI1, ADTRP, AGAP4, AHI1, AIF1, AKAP14, AKR7A3, AKT2, ANGEL1, APEX1, ARF5, ARFIP1, ARHGEF37, ARHGEF5, ARMCX6, ARRDC1, ARRDC4, ARSD, ASB6, ASPM, ASPSCR1, ATP5PD, ATPAF2, AZIN1, BOP1, BORCS6, BRCA2, BRK1, BRPF1, C7orf57, CCDC112, CCNH, CEP192, CHMP1B, CLIC1, CST3, DNASE1L3, ERI1, H2BC11, HSPA1A, SHFL, SKAP2
Column: 41540_2019_90_MOESM4_ESM.xlsx-CRC_GeneSets-Unnamed_17
Caption: of the data, the clusters of co-expression (subsequently referred to as modules, Supplemental Table **2**)  Supplemental Table 2

Genes (49): ACOX2, ACR, ACRV1, ACTA1, ACTL10, ADAM15, ADAMTSL2, ADAMTSL3, ADAMTSL5, ADIPOR2, ADIRF, AFAP1L2, AGAP5, AKNA, AKR1C3, ALDH16A1, ALDH18A1, ALDH4A1, AP1G2, AREL1, ARHGAP18, ARID1A, ARL4A, ARSD, ARSL, ASB6, ASB7, ATAD5, ATF6, ATG4A, ATP5ME, ATP6V1E2, B3GALT4, BOP1, BRPF1, C1QBP, C2orf68, CALCOCO2, CAPS2, CCNG1, CDC23, CFAP418, CHMP1B, CMTR1, CNDP2, DDRGK1, EAF2, ERICH1, HROB
Column: 41540_2019_90_MOESM4_ESM.xlsx-CRC_GeneSets-Unnamed_18
Caption: of the data, the clusters of co-expression (subsequently referred to as modules, Supplemental Table **2**)  Supplemental Table 2

Genes (50): ACRV1, ACSBG2, ACSF2, ACTA2, ACTR3C, ADAMTSL5, ADAT3, ADCY1, ADGRB1, ADK, ADTRP, AGAP6, AGR2, AKAP9, ALDOA, ALG10, ALG6, ALOX5, AP4S1, ARF6, ARHGEF5, ARSL, ASB9, ATAD3A, ATG4A, ATP5MC1, ATP6V1G1, AVEN, B3GALNT2, B9D1, BBS7, BCAS3, C8orf33, C8orf34, CARD10, CARS2, CASP10, CCDC12, CCNH, CDC42SE2, CNDP2, CNPY3, CTDP1, DERL3, DSTN, ECHDC3, ESCO2, H2BC12, HROB, IER2
Column: 41540_2019_90_MOESM4_ESM.xlsx-CRC_GeneSets-Unnamed_19
Caption: of the data, the clusters of co-expression (subsequently referred to as modules, Supplemental Table **2**)  Supplemental Table 2

Genes (48): ACSBG2, ACSL5, ACSM5, ACTC1, ACTR5, ADCY8, ADGRB1, ADGRE5, ADGRV1, ADO, AFAP1L2, AGR3, ALDH1A2, ALDH8A1, ALG14, ALKBH2, ALKBH7, ALOX5AP, APEX1, ARHGAP5, ARL4A, ARMC10, ASB9, ATAD3B, ATP5PD, ATP6AP1, ATP6V1G1, AVPR2, B4GALT3, BABAM2, BACC1, BECN1, BLOC1S4, C8orf33, CBFB, CBR3, CBY1, CCDC12, CCDC51, CDC23, CDK7, COX7A2, CTDP1, CXXC1, DNASE1L3, EXTL3, H2BC14, IER3
Column: 41540_2019_90_MOESM4_ESM.xlsx-CRC_GeneSets-Unnamed_20
Caption: of the data, the clusters of co-expression (subsequently referred to as modules, Supplemental Table **2**)  Supplemental Table 2

Genes (49): ACSL6, ACSM5, ACTG2, ACVR1B, ADGRD2, ADGRV1, ADH4, ADPRHL1, AEBP2, AGR2, AHCYL2, ALMS1, AMBRA1, AMPD3, ANAPC5, ANKRD13C, AREL1, ARPC1A, ATG2B, ATP5PB, ATP6AP1, ATP6AP2, ATP6V1E2, AUH, AZI2, BBS1, BLMH, BLZF1, BNIPL, BTC, CAPS2, CCDC51, CD47, CDC25A, CDC42SE2, CEP120, CFAP263, CIMIP1, CSNK2B, CXXC1, CYB5A, DTD1, EAF2, FHIP2B, H2BC17, JUN, RBIS, TENT5C, VMA22
Column: 41540_2019_90_MOESM4_ESM.xlsx-CRC_GeneSets-Unnamed_21
Caption: of the data, the clusters of co-expression (subsequently referred to as modules, Supplemental Table **2**)  Supplemental Table 2

Genes (51): ACTL10, ACTL7A, ACTN1, ADCY3, ADH4, ADIG, ADRA1B, AFDN, AGO1, AGR3, AHR, ALPK1, ALPL, AMIGO1, ANAPC7, ANHX, ANO8, ARF6, ARMC10, ARPC1B, ATG14, ATP6AP2, ATP6V0B, ATP7A, ATXN7L3, AUH, BARD1, BBS4, BCKDK, BOLA1, BRIP1, C4orf33, CAMTA2, CARS2, CCDC122, CDC25A, CDC45, CDCP1, CDK7, CETN3, CMPK2, CUTA, CYB5A, DSC2, DZANK1, ECHDC3, FBXO16, FCRL2, JUNB, RBIS, TLE5
Column: 41540_2019_90_MOESM4_ESM.xlsx-CRC_GeneSets-Unnamed_22
Caption: of the data, the clusters of co-expression (subsequently referred to as modules, Supplemental Table **2**)  Supplemental Table 2

Genes (51): ACTL7A, ACTN2, ACTR1A, ACTR3C, ADD3, ADM5, ADRA1B, ADRA1D, AFF2, AFG1L, AGO3, AHCYL2, AIF1L, AMPD2, ANAPC13, ANKRD13A, AP1S3, ARHGAP5, ARPC1A, ASL, ATP11C, ATP13A2, ATP2C1, ATP7A, B3GAT1, B4GALT1, BFAR, BLM, BPNT1, BRD3, BTC, C17orf58, C4orf46, C8orf82, CBFB, CDADC1, CDCP1, CDPF1, CDRT4, CEP120, CEP152, CHD1, CX3CL1, DAXX, DSC2, DSG2, ENTPD6, FCRL5, FLACC1, H4C8, KLF6
Column: 41540_2019_90_MOESM4_ESM.xlsx-CRC_GeneSets-Unnamed_23
Caption: of the data, the clusters of co-expression (subsequently referred to as modules, Supplemental Table **2**)  Supplemental Table 2

Genes (54): ACTN2, ACTR1B, ACTR5, ACVR1, ADNP, ADRA1D, ADRA2B, AGAP1, AGO4, AGPS, AHR, AIRE, AK1, AMER2, ANAPC16, ANKRD44, AP1B1, ARHGEF2, ARPC1B, ATP11C, ATP5IF1, ATRX, BARD1, BCAS3, BLOC1S2, BLOC1S6, BMPR2, BRD3OS, BRD9, BROX, C4orf33, C8orf82, CA3, CDC16, CENPM, CENPV, CEP152, CETN3, CHCHD4, CNOT6, CXCL9, CYBC1, DDAH2, DHX16, DMAC2L, DSG2, DYM, ESF1, FBXO25, GLCCI1, KLF10, NICOL1, TENT5C, VMA22
Column: 41540_2019_90_MOESM4_ESM.xlsx-CRC_GeneSets-Unnamed_24
Caption: of the data, the clusters of co-expression (subsequently referred to as modules, Supplemental Table **2**)  Supplemental Table 2

Genes (57): ACTR1B, ACTRT2, ACVR1B, ADAM12, ADRA2B, ADRA2C, ADRM1, AGPAT1, AHI1, AIF1L, AIFM2, AKAP4, AKR1B10, AMELY, AMN, AMY2B, ANKLE2, AP1M1, APBB1IP, ARHGEF10L, ASL, ATG2B, ATP6V0E2, ATRX, AUNIP, BBIP1, BCAP31, BECN1, BLOC1S6, BORCS6, BRIX1, BSPRY, BTBD1, C17orf75, C1orf35, C4orf46, CA13, CA3, CASP3, CCDC122, CDH17, CEP89, CHCHD10, CHCHD4, CHCHD6, CHD1, CNOT8, CXCL10, DHX16, DTNBP1, DYM, ELAC1, FAM110A, FCRL2, FDFT1, GNG7, MCL1
Column: 41540_2019_90_MOESM4_ESM.xlsx-CRC_GeneSets-Unnamed_25
Caption: of the data, the clusters of co-expression (subsequently referred to as modules, Supplemental Table **2**)  Supplemental Table 2

Genes (52): ACTRT2, ACVR1C, ADAM19, ADRA2C, ADSS1, AGRN, AIG1, AK1, ALDH1A1, ALK, AMER1, ANGPT4, ANKRD16, AP1M2, ARHGEF16, ATG14, ATP6V1D, ATP6V1F, AURKAIP1, BCAP31, BCLAF3, BIRC5, BRD3, BROX, BTBD1, BTG1, BUB1B, CA13, CAMLG, CASP6, CDADC1, CDK8, CHCHD6, CHD3, CHEK2, CITED1, CNOT6, COMMD10, CXCL11, DTNBP1, DXO, ELAC1, ELP2, FASTKD5, FCRL5, H2BC21, KPLCE, LTAP1, MTNAP1, NICOL1, NR4A1, POFUT3
Column: 41540_2019_90_MOESM4_ESM.xlsx-CRC_GeneSets-Unnamed_26
Caption: of the data, the clusters of co-expression (subsequently referred to as modules, Supplemental Table **2**)  Supplemental Table 2

Genes (56): ACVRL1, ADAD1, ADAMTS1, ADSS1, AFP, AGT, AHCY, AK9, AKAP14, AKR1B10, ALDH1L1, AMELY, AMH, ANKRD11, ANKRD22, ANKRD30A, AP2S1, APOBEC3C, ARHGEF37, ATP2C1, ATP6V0E2, ATXN3, AVL9, BCAS2, BCLAF3, BEX3, BRD3OS, BUB1B, C1QBP, C1orf35, C1orf74, C5, CAMLG, CANT1, CASP3, CAT, CCDC85B, CDC16, CHRNB1, CITED1, CMC1, CNOT8, COMT, COX7C, CPAP, DXO, E2F3, ELP2, ENOSF1, FERMT1, FZD3, GLCCI1, HERPUD1, NR4A2, PRMT2IP, RIGI
Column: 41540_2019_90_MOESM4_ESM.xlsx-CRC_GeneSets-Unnamed_27
Caption: of the data, the clusters of co-expression (subsequently referred to as modules, Supplemental Table **2**)  Supplemental Table 2

Genes (57): ADAD1, ADAM7, ADAMTS2, ADCY3, AFP, AGAP2, AHDC1, AIFM3, AKAP9, ALCAM, ALDH1A1, ALDOB, AMER1, AMIGO3, ANKRD13D, ANKRD30A, ANKRD31, ANLN, AP3D1, ARID1A, ATP6V1F, BAG5, BAIAP2L1, BEX3, BLMH, BSDC1, BSPRY, C15orf40, C6orf62, CARD14, CASP6, CBR4, CCDC82, CCNE2, CDH17, CHAMP1, CLDN7, CMC1, CMSS1, COMMD10, COX15, CSNK1A1, DDX60, DMAC2L, E2F3, EEF1E1, ENOSF1, EPG5, FIRRM, FKBP1A, GNG7, GPRASP3, GSR, IGH, LTAP1, PPP1R15A, PRMT2IP
Column: 41540_2019_90_MOESM4_ESM.xlsx-CRC_GeneSets-Unnamed_28
Caption: of the data, the clusters of co-expression (subsequently referred to as modules, Supplemental Table **2**)  Supplemental Table 2

Genes (55): ADAM11, ADAM7, ADAMTS3, ADD3, AGAP2, AGBL2, AIP, AIRIM, AK4, AKAP17A, ALDH18A1, ALDH1L1, ALDOC, AMH, ANGPTL6, ANKRD31, ANP32D, ANXA4, AP5B1, APOBEC3G, ASH2L, AUTS2, BAZ1A, BAZ1B, BRCA1, BRCC3, C15orf40, C1orf74, CASC3, CAT, CCDC85B, CDIN1, CDK8, CELF5, CFAP184, CHRNB3, CLUH, CMSS1, CMTM8, COX7C, CRELD2, CSNK1G3, DDX60L, EEF1E1, EHMT2, EPG5, FSAF1, GINS1, GPRASP3, GTF2E2, KPLCE, MIMS1, PEX39, RHOB, SPRING1
Column: 41540_2019_90_MOESM4_ESM.xlsx-CRC_GeneSets-Unnamed_29
Caption: of the data, the clusters of co-expression (subsequently referred to as modules, Supplemental Table **2**)  Supplemental Table 2

Genes (57): ADAM11, ADAM18, ADAMTS4, ADGRF4, AGBL2, AGBL3, AKAP8, AKIRIN1, ALDOB, ALG10, ALOX12B, AMIGO3, ANKRD2, ANKRD28, ANP32D, ANXA7, APBA3, APLP1, APOC1, ATAD3A, ATP6V1D, AVL9, BACC1, BBLN, BCL2L2, BCL7B, BRCC3, BRICD5, C15orf61, C1orf122, C5, CASKIN2, CBR4, CCDC150, CCNE2, CDIN1, CHCHD7, CKAP2, CMTM8, CNN2, CNOT10, CPAP, CRKL, CSNK1A1, CWC27, DTX3L, EHMT2, FAM8A1, FECH, FIRRM, GPCPD1, HERPUD1, INTS9, MIMS1, NR4A1, SIK1, ZC3H11D
Column: 41540_2019_90_MOESM4_ESM.xlsx-CRC_GeneSets-Unnamed_30
Caption: of the data, the clusters of co-expression (subsequently referred to as modules, Supplemental Table **2**)  Supplemental Table 2

Genes (55): ADAM18, ADAMTS5, ADH6, AGBL3, AGBL4, AKAP1, AKAP8L, ALDH6A1, ALDOC, ALKBH2, ANG, ANGPTL6, ANKRD36, ANKRD7, AP3M1, APLP1, APOA5, ARAP1, ATAD3B, ATXN3, BAIAP2L1, BCOR, BRICD5, BRWD3, C11orf24, C15orf61, C17orf58, C6orf62, CACYBP, CALHM3, CBX1, CCNA2, CELF5, CFAP184, CHAMP1, CHD7, CIMIP1, CLN5, CNOT10, COMMD1, COPS7B, CSNK1G3, DCP2, EIF2AK2, FAM8A1, FANCE, FECH, FSAF1, GALNT1, GZF1, HPGDS, INTS10, NR4A2, SPMIP6, TCIM
Column: 41540_2019_90_MOESM4_ESM.xlsx-CRC_GeneSets-Unnamed_31
Caption: of the data, the clusters of co-expression (subsequently referred to as modules, Supplemental Table **2**)  Supplemental Table 2

Genes (54): ADAM23, ADAMTS6, ADNP, AGBL4, AGER, AKAP7, AKIP1, ALOX12B, AMD1, ANKRD2, ANKRD36B, ANKS4B, APAF1, APOA5, APOE, AQP4, ARFGAP2, ATP5PB, BAG5, BAZ1B, BET1, BRMS1L, BRWD3, C1GALT1C1, C1orf226, C9orf40, CALHM3, CALML4, CAMTA1, CAMTA2, CCDC150, CCDC43, CDKN2AIP, CHCHD7, CHMP4C, CHRNB3, CLYBL, COPS3, COPS7B, CPNE6, CWC27, CYBC1, DCTN4, EPSTI1, FANCE, FARS2, FYTTD1, GAREM1, IDH3B, IGH, KCTD9, PEX39, PPP1R15A, TRIB1
Column: 41540_2019_90_MOESM4_ESM.xlsx-CRC_GeneSets-Unnamed_32
Caption: of the data, the clusters of co-expression (subsequently referred to as modules, Supplemental Table **2**)  Supplemental Table 2

Genes (54): ADAM23, ADAM29, ADAMTS9, ADRM1, AGER, AGFG1, AKIRIN2, AKT1S1, ALDH8A1, ANAPC5, ANG, ANKRD50, ANKRD65, ANKRD7, ANPEP, AQP4, AQP9, ARF1, ARHGAP27, ATP6V0B, BAZ1A, BBLN, BCL7B, BRAT1, BTBD6, C17orf75, C1GALT1C1, C5orf34, C9orf78, CALML4, CBX7, CCDC141, CCDC47, CCNA2, CENPC, CHD7, CHRAC1, CKAP2, CNOT11, CPNE6, CPOX, CRK, DCP2, DDX41, ERAP1, FARS2, FLOT1, GALNT1, GOLM2, HAUS1, ITPA, KIF13B, RHOB, VEGFA
Column: 41540_2019_90_MOESM4_ESM.xlsx-CRC_GeneSets-Unnamed_33
Caption: of the data, the clusters of co-expression (subsequently referred to as modules, Supplemental Table **2**)  Supplemental Table 2

Genes (50): ADAM29, ADAMTS12, ADAMTS13, AGFG1, AJAP1, AKT2, ALG10B, ANAPC7, ANKRD37, ANKS3, ANKZF1, ANTXR2, ARF3, ARHGAP33, ARHGAP9, ARMC3, ATP13A2, BCL2L2, BCOR, BRI3, BTBD7, C9orf85, CAPZB, CCDC28A, CCDC87, CCSAP, CDKN2AIP, CENPE, CHMP4C, CLN5, CNKSR3, COG3, CPOX, CTC1, CYB561D2, DCTN4, DDX46, DEPDC5, ERAP2, FLOT1, GAREM1, GCHFR, GOLM2, HDHD2, LEPROTL1, MTNAP1, S100A6, SPMIP6, ZBTB21, ZC3H11D
Column: 41540_2019_90_MOESM4_ESM.xlsx-CRC_GeneSets-Unnamed_34
Caption: of the data, the clusters of co-expression (subsequently referred to as modules, Supplemental Table **2**)  Supplemental Table 2

Genes (49): ADAM32, ADAMTS14, ADAMTS18, AFTPH, AJAP1, AKAP5, ALDH2, ALMS1, ANAPC13, ANKRD65, ANKS4B, ANXA2, ARHGAP11B, ARHGAP15, ARHGAP35, ARHGEF38, ART4, ATPAF1, BET1, BUD23, C9orf40, CACYBP, CANT1, CASK, CASP9, CBLB, CCDC137, CCT3, CD63, CDS1, CENPU, CHRAC1, CLYBL, COG6, COPS5, CTDNEP1, CTDSPL, DDX41, DESI1, DHX29, ETV7, GCHFR, GGCX, HAUS1, HSBP1L1, S1PR3, SIK1, SPMAP1, ZFP36
Column: 41540_2019_90_MOESM4_ESM.xlsx-CRC_GeneSets-Unnamed_35
Caption: of the data, the clusters of co-expression (subsequently referred to as modules, Supplemental Table **2**)  Supplemental Table 2

Genes (55): ADAMTS13, ADAMTS16, ADAMTS20, AHCY, AKAP5, AKR1C4, ALDH16A1, ALPK1, AMOTL2, ANAPC16, ANKS3, ANPEP, ANXA2R, ARHGAP19, ARHGAP20, ARHGDIA, ARMC3, ASB12, ATP5IF1, ATP5MJ, BRAT1, BRMS1L, BUD31, C9orf78, CAMSAP1, CARD14, CASK, CASZ1, CBLB, CCDC160, CCDC22, CCDC32, CD302, CDC42SE1, CENPC, CEP44, CNKSR3, CNOT11, COA8, COLQ, COQ8A, CTNS, CYB561D2, DCAF1, DDX46, DGCR6, DIMT1, FBXO6, GGCX, GPANK1, HDHD2, IER3IP1, KCNN4, TCIM, ZFP36L2
Column: 41540_2019_90_MOESM4_ESM.xlsx-CRC_GeneSets-Unnamed_36
Caption: of the data, the clusters of co-expression (subsequently referred to as modules, Supplemental Table **2**)  Supplemental Table 2

Genes (50): ADAMTS18, ADARB1, ADCK1, AIFM3, AKR1C4, ALB, ALDOA, AMN1, ANK3, ANTXR2, ARHGAP22, ARHGAP25, ARHGEF11, ARID2, ART4, ASIC2, AUNIP, BRI3, BTBD6, BZW2, C9orf85, CARD19, CASC3, CCDC127, CCDC22, CCDC32, CCNQ, CD58, CDC73, CDIPT, CENPE, CFAP97, COG3, COMMD6, COPB1, COX6C, CYB5D1, DCP1A, DHX29, DIRAS2, DMXL1, DORIP1, GBP1, GLT8D1, GTF2H4, HSBP1L1, IMPA2, KIF16B, MIX23, TRIB1
Column: 41540_2019_90_MOESM4_ESM.xlsx-CRC_GeneSets-Unnamed_37
Caption: of the data, the clusters of co-expression (subsequently referred to as modules, Supplemental Table **2**)  Supplemental Table 2

Genes (54): ADAMTS20, ADCY10, ADCY2, AK3, ALAS2, ALDH3B1, AMPD2, ANKLE2, ANXA2, ANXA2R, AP2A1, ARHGAP25, ARHGAP30, ARHGEF10, ARHGEF18, ARL5A, ASB12, ATP4A, AURKAIP1, BTBD7, BUD23, C14orf119, C1GALT1, CARNMT1, CASKIN2, CCDC141, CCNB2, CCNQ, CD99L2, CDC20, CDC27, CDRT4, CENPF, CENPU, CISD2, COG6, COPS5, CPNE3, CREBZF, CYB5D2, DCAF1, DHX30, DIMT1, DLG2, ETF1, GBP2, GNPTG, HEBP2, IER3IP1, IMPACT, KIZ, MIX23, SPMAP1, VEGFA
Column: 41540_2019_90_MOESM4_ESM.xlsx-CRC_GeneSets-Unnamed_38
Caption: of the data, the clusters of co-expression (subsequently referred to as modules, Supplemental Table **2**)  Supplemental Table 2

Genes (54): ADCK1, ADCY4, ADCYAP1, ADCYAP1R1, AK4, ALB, ALDH3B2, ALG3, ANKRD16, ANKRD27, ANXA3, APBB1, ARHGAP30, ARHGDIB, ARHGEF12, ARL5B, ARMC6, ASB13, BAG4, BUD31, C1orf174, CACNG1, CAMSAP1, CBX1, CCDC117, CCPG1, CCSAP, CD99L2, CDC26, CDC42, CDC42EP4, CDK16, CENPL, CENPV, CEP44, CLOCK, COLQ, COQ8A, CRYL1, CSPP1, CYP51A1, DCP1A, DNAJC19, DNAL4, FAM53C, GBP3, GPANK1, H2BC3, IMPA2, INO80C, INTS15, LONRF1, MT-ATP6, ZBTB21
Column: 41540_2019_90_MOESM4_ESM.xlsx-CRC_GeneSets-Unnamed_39
Caption: of the data, the clusters of co-expression (subsequently referred to as modules, Supplemental Table **2**)  Supplemental Table 2

Genes (52): ADCY10, ADCYAP1, ADGRA2, ADGRE1, ALDH3B1, ALG8, ALKBH6, AMY2B, ANKRD18A, ANXA10, AP2A1, APOA4, ARB2A, ARHGDIB, ARHGEF26, ARHGEF6, ARL6IP4, ARMC7, ASIC2, BCAS2, BZW2, CARD19, CCDC43, CCNB2, CCT3, CDAN1, CDC42EP1, CDK11B, CDK16, CDK5RAP2, CENPI, CENPQ, CEP89, CFAP97, CNOT6L, COMMD6, COX6C, CUL4A, CYC1, CYREN, DERL2, DHX30, DMXL1, DRG1, DYNC1LI1, GBP4, GTF2H4, IMPACT, KDSR, MAK16, S1PR3, ZFP36
Column: 41540_2019_90_MOESM4_ESM.xlsx-CRC_GeneSets-Unnamed_40
Caption: of the data, the clusters of co-expression (subsequently referred to as modules, Supplemental Table **2**)  Supplemental Table 2

Genes (54): ADCYAP1R1, ADGRA2, ADGRB3, ADGRF3, AKAP1, ALDH3B2, ALG9, ALPI, ANKRD22, ANO9, ANXA13, APBB1, APOC3, ARHGEF3, ARL17A, ARMC8, ARRB2, ATP4A, ATP5MJ, AWAT1, BOK, C1GALT1, CARMIL1, CCDC47, CCDC85C, CCPG1, CCT5, CDCA8, CDK20, CENPI, CENPX, CERS2, CETN2, CHD3, CHIC2, CHLSN, CISD2, COMMD8, CPNE3, CREBZF, DDX5, DHCR7, DNAJC19, DUSP7, ETF1, FAM174A, H4C11, HCFC1R1, INO80C, LURAP1L, MCPH1, RELCH, ZFP36L2, ZFTRAF1
Column: 41540_2019_90_MOESM4_ESM.xlsx-CRC_GeneSets-Unnamed_41
Caption: of the data, the clusters of co-expression (subsequently referred to as modules, Supplemental Table **2**)  Supplemental Table 2

Genes (55): ADD2, ADGRB2, ADGRD1, ADGRG5, AKAP7, ALKBH6, ALPP, ANKRA2, ANLN, ANXA3, ANXA9, AOC1, APOA4, AQP5, ARHGEF6, ARPC3, ARSA, BAHCC1, BMAL1, BRF2, CARNMT1, CCDC87, CCDC88C, CDAN1, CDC42SE1, CDK11A, CEP78, CETN2, CFAP70, CHD1L, CHIC1, CHP1, CHRNB1, CLCN3, COPS4, CRYL1, CSPP1, DBNDD1, DEK, DHCR24, DNTTIP2, DORIP1, ECHS1, EIF1B, FAM53C, FBXO38, GZMB, HEBP2, HIVEP1, INTS15, KDSR, KISS1R, LZTS3, MFHAS1, MT-ATP6
Column: 41540_2019_90_MOESM4_ESM.xlsx-CRC_GeneSets-Unnamed_42
Caption: of the data, the clusters of co-expression (subsequently referred to as modules, Supplemental Table **2**)  Supplemental Table 2

Genes (52): ADGRB3, ADGRE1, ADGRF5, ADHFE1, AKIRIN2, ALKBH3, ALPI, ANKRD11, ANXA10, ANXA4, AOAH, AP5M1, APOC3, ARB2A, ARC, ARMC8, ARRDC3, ASB2, BBOF1, BSDC1, C14orf119, CCDC137, CCDC196, CDC26, CDC73, CHCHD5, CHIC1, CHIC2, CHM, CHRNA5, CHTOP, CIZ1, CLDN7, CLOCK, COQ2, CUL4A, CUL5, DCAF13, DGKH, DHRS7B, DPH3, EIF2B5, EIF3D, FBXW11, GET3, H2BC3, HTRA2, KICS2, MAVS, MSRA, RELCH, TRAPPC14
Column: 41540_2019_90_MOESM4_ESM.xlsx-CRC_GeneSets-Unnamed_43
Caption: of the data, the clusters of co-expression (subsequently referred to as modules, Supplemental Table **2**)  Supplemental Table 2

Genes (51): ADGRD1, ADGRF3, ADGRL2, ADIPOQ, ALKBH7, ALPG, ALPP, ANKRD13D, ANXA13, ANXA7, APCDD1, APP, AQP5, ARHGAP4, ARRDC2, ASAH2B, ATG2A, ATP6V0E1, AWAT1, BEST3, BMAL1, BTBD10, CAPZA2, CCDC160, CCNB1IP1, CELSR2, CENPF, CHM, CHP1, CIAO1, CKS1B, CKS2, CLCN5, CLUH, CNOT6L, COX18, CYC1, CYREN, DDX5, DECR1, DHX33, DYNC1LI1, EIF3L, ELP6, FAM174A, FEM1C, ITPKA, KISS1R, MCM8, MTUS1, VPS35L
Column: 41540_2019_90_MOESM4_ESM.xlsx-CRC_GeneSets-Unnamed_44
Caption: of the data, the clusters of co-expression (subsequently referred to as modules, Supplemental Table **2**)  Supplemental Table 2

Genes (46): ADGRF5, ADGRG5, ADGRL3, ALKBH8, ALX4, AOC1, AP3B1, APPL2, AQP6, ARHGAP10, ARSB, ASB1, ATG4D, ATP8B4, BAHCC1, BHMT, C1orf52, CARS1, CCNK, CDK5RAP2, CENPL, CHLSN, CHRNA5, CISD3, CLCN5, CLDN2, CLN6, CLTA, CNIH4, CNN2, COMMD8, DEK, DEPTOR, DHRS12, DLG5, EIF4ENIF1, EMC3, FBXO38, G3BP1, H4C11, HERC5, KCTD20, LIPG, MGME1, NEIL2, ZFTRAF1
Column: 41540_2019_90_MOESM4_ESM.xlsx-CRC_GeneSets-Unnamed_45
Caption: of the data, the clusters of co-expression (subsequently referred to as modules, Supplemental Table **2**)  Supplemental Table 2

Genes (51): ADGRL2, ADGRL4, ADHFE1, ADPRH, AIRIM, ALOX12, ALPG, AMDHD2, AMMECR1L, ANKRD28, AP3M1, AP5M1, APLP2, AQP3, ARC, ASB2, ASCC1, ASH1L, ATG9A, B2M, BBOF1, BOD1L2, CACNG1, CASP2, CCNYL1, CDC6, CDK20, CENPQ, CEP85, CLDN2, CLPX, CMC4, CNST, CNTRL, COA3, COMMD1, COPS4, DBNDD1, DERL1, DGKH, DIAPH3, DNAJC4, EEF1B2, EP300, FBXW11, GEMIN5, HERC6, HIVEP1, KDM1B, MKKS, NUDT18
Column: 41540_2019_90_MOESM4_ESM.xlsx-CRC_GeneSets-Unnamed_46
Caption: of the data, the clusters of co-expression (subsequently referred to as modules, Supplemental Table **2**)  Supplemental Table 2

Genes (55): ADGRL3, ADH1B, ADIPOQ, ADRB1, ALX4, AMBRA1, AMOTL2, ANGPTL8, ANKRD36, APAF1, APOBEC1, APP, ARF4, ARHGAP4, ARHGAP45, ASCC3, ASXL2, ATN1, ATP6V0E1, BANK1, BEST3, BSN, C1orf122, CBLL1, CDC14A, CDC27, CEP295, CEP72, CEP78, CLN6, CMC4, CNN3, COA6, COASY, COPS3, COQ2, COQ4, COX7B, CTBP1, DCAF13, DGAT1, DIS3, EIF1B, ESS2, EXOSC7, FEM1C, GIN1, HLA-A, HTRA2, IGK, KICS2, LIPG, LPIN2, MRPS26, PBK
Column: 41540_2019_90_MOESM4_ESM.xlsx-CRC_GeneSets-Unnamed_47
Caption: of the data, the clusters of co-expression (subsequently referred to as modules, Supplemental Table **2**)  Supplemental Table 2

Genes (55): ADGRL4, ADM, ADM2, ADRB2, AMDHD2, AMIGO1, AMT, ANK1, ANKRD36B, APLF, APOBEC3B, APPL2, ARFGAP3, ARHGAP10, ARHGEF19, ASNSD1, ATAT1, ATP5F1D, ATP8B4, BATF, BHMT, BTNL2, C11orf24, CAPZA2, CBX3, CCDC85C, CDC42BPB, CDC42EP4, CERS2, CIZ1, CLPX, CNKSR1, COG1, COMMD4, COPA, COX18, COX7B, CRAT, CREBRF, CSTF2, CTTNBP2NL, DDX50, DHRS12, DNMT3L, DRG2, EIF2A, G3BP1, GFM1, GLRX, HLA-B, ITPKA, MALT1, NAA20, PCM1, SACK1F
Column: 41540_2019_90_MOESM4_ESM.xlsx-CRC_GeneSets-Unnamed_48
Caption: of the data, the clusters of co-expression (subsequently referred to as modules, Supplemental Table **2**)  Supplemental Table 2

Genes (50): ADH1B, ADRB3, AEBP1, ANAPC15, ANGPTL8, ANK3, ANKLE1, ANKRD36C, APOLD1, AQP11, AQP3, ARHGAP26, ARL8A, ATAD1, ATF7IP, ATP10D, ATP13A1, BATF3, BOD1L2, CARS1, CCDC126, CCDC88C, CDCA4, CDK11B, CHD1L, CKS2, CNN3, CNPPD1, COIL, COPS2, COX20, CREB3, CRIM1, CTPS2, DCAF16, DECR1, DIAPH3, DPY19L4, DVL2, EIF2B5, GEMIN5, GLB1, GNPDA1, HLA-C, KCTD20, LPIN2, MBD1, NANP, PINX1, SIRAL2
Column: 41540_2019_90_MOESM4_ESM.xlsx-CRC_GeneSets-Unnamed_49
Caption: of the data, the clusters of co-expression (subsequently referred to as modules, Supplemental Table **2**)  Supplemental Table 2

Genes (53): ADH1C, ADPRH, AFAP1L1, ANK1, ANKRD30B, ANKRD50, APOM, ARF1, ARF4, ARHGAP45, ARHGEF28, ATE1, ATXN7, B2M, BABAM1, BCL2A1, BSN, C2CD4C, CAMTA1, CASP2, CCDC196, CCM2, CDKN3, CENPX, CHTOP, CLTA, COA7, COMMD4, COPRS, COX5A, CREG1, CRK, CSTF2, CTNNAL1, CUL4B, DCK, DEPTOR, DIS3, DSCC1, DYNLL1, ELP6, FAM162A, GIN1, GLYCTK, GPBP1, HLA-E, KDM1B, LSM2, MALT1, MBD2, NAPB, POLR3D, SACK1F
Column: 41540_2019_90_MOESM4_ESM.xlsx-CRC_GeneSets-Unnamed_50
Caption: of the data, the clusters of co-expression (subsequently referred to as modules, Supplemental Table **2**)  Supplemental Table 2

Genes (54): ADM, ADRB1, AFF3, AFM, ANKLE1, ANKRD26, ANKRD27, ANKZF1, ANO2, AREG, ARF3, ARFGAP3, ARHGEF19, ARL1, ATF1, ATXN7L1, BANK1, BAX, BEND4, BTNL2, CBLL1, CCNB1IP1, CCT6A, CEP97, CFAP20DC, CFAP70, CNTRL, COPS2, COX11, CPLX2, CREB3L2, CTBP1, CTC1, CTPS2, CXorf38, CYB5R1, DCTD, DERL1, DNAJC3, E2F5, EIF5A, EMC3, FBXO7, GLRX, GMPS, GRPEL2, HLA-F, IGK, LY6G5C, MBD1, MBP, NDUFAF5, PPP1R3B, SIRAL2
Column: 41540_2019_90_MOESM4_ESM.xlsx-CRC_GeneSets-Unnamed_51
Caption: of the data, the clusters of co-expression (subsequently referred to as modules, Supplemental Table **2**)  Supplemental Table 2

Genes (51): ADRB2, AEBP1, AGPAT3, ANKRD30B, AP1B1, AP3B2, ARFGAP1, ARG2, ARHGAP26, ARL8A, ARRB1, ARSK, ATF7, AVIL, BATF, BCAT2, BFSP2, C1QTNF4, C6, CAPZA1, CBX3, CCNK, CCT6B, CEP170B, CHCHD5, CKS1B, COCH, COX5A, CPTP, CRTC3, CSNK1D, CTDNEP1, CTTNBP2NL, CUL4B, DAP3, DCAF12, DCUN1D4, DGAT1, DNAJC15, EBAG9, ELAC2, EOLA1, FAM162A, FN3K, GNPDA1, GORASP1, HLA-G, LYRM4, MBD2, ME2, PPP2CB
Column: 41540_2019_90_MOESM4_ESM.xlsx-CRC_GeneSets-Unnamed_52
Caption: of the data, the clusters of co-expression (subsequently referred to as modules, Supplemental Table **2**)  Supplemental Table 2

Genes (51): ADRB3, AFAP1L1, AGPAT4, AGTR2, ANO2, ANO9, AP1G1, APC2, APH1B, ARFGEF2, ARHGAP11B, ARHGEF28, ART3, ARVCF, ATG101, B3GAT2, BATF3, BCKDHA, BIN2, CAPZB, CCDC126, CCNYL1, CCZ1B, CGRRF1, CIAO1, CLPTM1L, COQ4, CREB3L2, CRYZ, CSK, CTNS, CUEDC1, CXorf38, DARS2, DCAF16, DCAF17, DGKQ, DNMT3L, DOCK9, EEF1D, ELOVL6, EXOSC7, FBXO7, FUOM, GPBP1, GPX1, MAD2L1BP, MBP, METTL4, NOP56, PPP2R2A
Column: 41540_2019_90_MOESM4_ESM.xlsx-CRC_GeneSets-Unnamed_53
Caption: of the data, the clusters of co-expression (subsequently referred to as modules, Supplemental Table **2**)  Supplemental Table 2

Paper: PMC6459838 (part 20 of 35)
